Paper: PMC9009051
Gene lists read by software from the paper's tables and supplementary files (Rummagene). Names were converted to human gene symbols, whatever the organism studied; row order is not kept.

Column: 12920_2022_Article_1226.nxml--ACAN
Caption: DNA Mini Kit according to the manufacturer’s protocol. The SureSelectXT® Human(Mouse) All Exon V6 5**1**  Skeletal dysplasia virtual gene panelARSEBGNCANT1CENPJCHUKCOL1A2CRTAPDDR2DONSONESCO2FAM20CFGFR3FZD2GJA1GNSHGSNATIFITM5IFT80KAT6BLEMD3LRP4MAP3K7MMP13NAGLUNPPCORC1PCGF2PKDCCPPIBRAB33BRTTNSGSHSMAD4SRCAPTBX5TMEM38BTRMT10AWDR19WNT5A
Genes (40): AIFM1 ARSL BMP1 CASR CEP120 CILK1 COL27A1 CSF1R DDRGK1 DVL1 DYNC2I2 EVC FIG4 GALNS GLB1 GORAB HPGD IFT122 IFT81 KIAA0586 LFNG LRP5 MATN3 MMP14 NANS NPR2 ORC4 PCNT PLK4 PPP3CA RBBP8 RUNX2 SH3PXD2B SMARCAL1 SUCO TBX6 TENT5A TNFRSF11A TRPS1 XRCC4

Column: 12920_2022_Article_1226.nxml--ACP5
Genes (40): ALPL ASCC1 BMP2 CCDC8 CEP135 CLCN7 COL2A1 CSGALNACT1 DHCR24 DVL3 EVC2 FAR1 FKBP10 GALNT3 GMNN GPC6 HSPG2 IFT140 IGF1 KIAA0753 LIFR LRRK1 MBTPS2 MMP2 NBAS NPR3 ORC6 PCYT1A PLOD2 PRKAR1A RECQL4 SC5D SLC17A5 SNRPB SULF1 TBXAS1 TNFRSF11B TRPV4 WDR35 XYLT1

Column: 12920_2022_Article_1226.nxml--ACVR1
Genes (40): AMER1 ASPM BMPER CCN6 CEP152 COG1 COL9A1 CSPP1 DIP2C DYM DYNC2I1 EXOC6B FBN1 FLNA GDF5 GNAS GPX4 HYAL1 IFT172 IGF2 KIF22 LIG4 LTBP2 MCM5 MMP9 NEK1 NSDHL OSTM1 PDE4D PLS3 PTDSS1 RIPPLY2 SEC24D SLC26A2 SNX10 TAB2 TCIRG1 TNFSF11 TTC21B XYLT2

Column: 12920_2022_Article_1226.nxml--ADAMTS10
Genes (38): ANKH ATR BMPR1B CCN6 CDC45 CEP63 COL10A1 COL9A2 CTSA DLL3 DYNC2H1 DYNLT2B EXOSC2 FGF23 FLNB GDF6 GNE GSC IARS2 IFT43 IHH KL LMNA LTBP3 MCPH1 MNX1 NEU1 NSMCE2 P3H1 PEX5 POC1A PTH1R SERPINF1 SLC35D1 SOX9 TAPT1 TRAPPC2 TUBGCP6

Column: 12920_2022_Article_1226.nxml--ADAMTS17
Genes (37): ANO5 B3GALT6 BPNT2 CDC6 CFAP410 CILK1 COL11A1 COL9A3 CTSK DLX3 DYNC2LI1 EXT1 FGF9 FN1 GHR GNPAT GUSB IFT52 KMT2A LMX1B MAFB MEOX1 MSX2 NKX3-2 NXN P4HB PEX7 POLR1A PTHLH SERPINH1 SLC39A13 SP7 TBCE TCTN3 TREM2 TYROBP WNT1

Column: 12920_2022_Article_1226.nxml--AFF4
Genes (39): ARCN1 B3GAT3 C2CD3 CDKN1C CHST14 COL11A2 COMP CUL7 DMRT2 EBP EXT2 FGFR1 FTO GHRHR GNPTAB GZF1 IDS IFT57 INPPL1 LARP7 LONP1 MAN2B1 MESP2 MYH3 NOG OBSL1 PAM16 PGM3 POP1 PTPN11 ROR2 SETBP1 SLCO2A1 SPARC TBX15 TGFB1 TRIM37 VAC14 WNT3

Column: 12920_2022_Article_1226.nxml--AGA
Genes (39): ARSB B4GALT7 CA2 CDT1 CHST3 COL1A1 CREB3L1 CWC27 DNA2 EIF2AK3 EXTL3 FGFR2 FUCA1 GHSR GNPTG HES7 IDUA IFT74 JAG1 LBR LOXL3 MANBA MGP MYO18B NOTCH2 OCRL PAPSS2 PISD POR PYCR1 RSPRY1 SFRP4 SLCO5A1 SQSTM1 TBX3 TMEM165 TRIP11 VPS33A WNT3A

Column: 12920_2022_Article_1226.nxml--AGPS
Genes (39): ARSL BGN CANT1 CHUK COL1A2 CPAP CRTAP DDR2 DONSON ESCO2 FAM20C FGFR3 FZD2 GJA1 GNS HGSNAT IFITM5 IFT80 KAT6B LEMD3 LRP4 MAP3K7 MMP13 NAGLU NPPC ORC1 PCGF2 PKDCC PPIB RAB33B RTTN SGSH SMAD4 SRCAP TBX5 TMEM38B TRMT10A WDR19 WNT5A
